Paper: PMC9057386
Source: Rummagene, which extracts columns of genes from supplementary tables. Genes are given as human symbols even where the study used another organism, and not in the table's order.

Column: RA-010-D0RA06607A-s002.xlsx-SN-Unnamed_2
Genes (34): SPHK1, CD80, IL1R1, FCGR1A, CCL17, HIF1A, IL6, CXCL9, VEGFA, CCR7, ARG1, CLEC7A, FCGR2A, HMOX1, VEGFC, IL1RN, IGF1, MERTK, CD86, NOS2, IL12A, CD163, SLAMF1, VEGFB, CHI3L1, MRC1, CD74, TNF, IL12B, TGFB1, THBS1, IL10, CXCL13, CCL2

Column: RA-010-D0RA06607A-s003.xlsx-DRG-Unnamed_2
Genes (33): VEGFC, FCGR2A, IL1R1, SLAMF1, CHI3L1, IL1RN, TGFB1, TNF, THBS1, CD86, CCL1, CXCL13, HIF1A, CCL2, ARG1, CCR7, CLEC7A, IGF1, MERTK, IL12A, HMOX1, VEGFA, CD163, NOS2, CD80, CXCL9, FCGR1A, IL10, IL6, SPHK1, VEGFB, MRC1, CD74
